Paper: PMC12339400
Source: Rummagene, which extracts columns of genes from supplementary tables. Genes are given as human symbols even where the study used another organism, and not in the table's order.

Column: 41588_2025_2250_MOESM3_ESM.pdf-0-Unnamed_0
Genes (19): GBA1, MUTYH, BRIP1, MPL, FAH, ATM, CHEK2, LZTR1, HOXB13, ERCC2, CTC1, BRCA2, RECQL4, NTHL1, FANCM, UNC13D, ERCC1, SDHA, FANCA

Column: 41588_2025_2250_MOESM4_ESM.xlsx-ST6-Unnamed_5
Genes (221): NPAT, CDKN1B, FANCB, AKT1, PIK3CD, MSH6, BRCA1, POT1, TRIM37, RPS26, SRY, SETBP1, BUB1B, FANCD2, EPCAM, FANCA, BLM, BMPR1A, WAS, RRAS2, TGFBR1, FASLG, MLH1, CSF3R, HOXB13, SDHA, ATR, FANCG, CDC73, SBDS, TERT, PMS2, RPS7, ATM, PRDM9, SOS2, RB1, CDH1, ERCC2, RASGRP1, FANCE, FANCM, UNC13D, KIT, MRE11, SDHB, KRAS, MSH3, SLC25A11, REST, PIK3CA, SUFU, MEN1, TNFRSF9, BARD1, RECQL4, CTC1, TNFRSF13B, RAD51D, EXT1, EGFR, RAF1, XPA, FANCI, APC, XPC, FAH, PTPN11, VPS45, NBN, BRIP1, IKZF1, USB1, DDX41, ITK, ERCC3, CD40LG, JAK2, DICER1, EGLN1, ALK, ERCC6L2, ERCC1, NHP2, DKC1, BRAF, EXT2, CTNNA1, SMARCE1, YAP1, MAGT1, FANCC, CTR9, CREBBP, RAD51C, G6PC3, SLX4, GPC3, HMBS, MSH2, SH2B3, ADA, CHEK2, PHOX2B, FLCN, RPS24, STK11, NOTCH1, TP53, POLE, PAX5, RPS27, NF1, KMT2A, LIG4, RECQL, DROSHA, PTCH1, SH2D1A, EZH2, TSC2, NRAS, RPL15, FANCF, SDHAF2, TTR, ELANE, DLST, EP300, POLH, NSD1, FAS, UBE2T, SAMD9L, ERCC5, ABCB11, BTK, MAX, ERCC4, DIS3, GFI1, CYLD, DNAJC21, GBA1, WT1, NOP10, RUNX1, STAT3, PTEN, RAD50, GATA2, SOS1, NTHL1, CEBPA, PALB2, SRP54, CDKN2A, RFWD3, MUTYH, SAMD9, RPL5, MAP2K1, PARN, WRN, SHOC2, PDGFRA, RET, ENG, MET, AXIN2, DIS3L2, SDHC, CTPS1, NOTCH2, DOCK8, SMARCA4, VHL, RTEL1, MTAP, FANCL, SMAD4, MPL, WRAP53, HRAS, CDKN1C, ACD, KDM1A, NF2, XRCC2, SRP72, RIT1, STN1, TSC1, FH, HAX1, RBM8A, BRCA2, AIP, SPOP, RPL11, RPL35A, RHBDF2, TINF2, SPRED1, CBL, KIF1B, CTLA4, STXBP2, BAP1, PGM3, LZTR1, SDHD, TMEM127, ARID1A, SPRTN, ETV6, EFL1, MAP2K2, PRKAR1A, SMARCB1, PRF1
